Source: Rummagene, which extracts columns of genes from supplementary tables. Genes are given as human symbols even where the study used another organism, and not in the table's order.

Genes (10): C2 C3 C4A C5 C6 C7 C9 CD80 NDUFA2 PLEKHM1
Column: 41598_2020_69255_MOESM2_ESM.xlsx-S2-Unnamed_1
Caption: the concatenated genomes of the diploids B. nigra31 (https://Cruciferseq.ca) and B. oleracea32 (Supplementary Table **S1**)  Supplementary Information 2

Genes (12): C2 C3 C4A C5 C6 C7 C9 CD80 NDUFA2 PLEKHM1 SP1 SP2
Column: 41598_2020_Article_69255.nxml--Chromosome
Caption: Pairwise r**2**  Linkage disequilibrium pattern and distribution of haplotype blocks in the B. carinata collectionBCBCB1B2B3B4B5B6B7B8C1C2C3C4C5C6C7C8C9SP1SP2

Genes (8): C2 C3 C4A C6 C7 C9 CD80 NDUFA2
Column: 41598_2020_69255_MOESM3_ESM.xlsx-Summary-Unnamed_1
Caption: 715.05 kb, B8 (506.46 kb), C4 (617.98 kb) and C7 (457.46 kb) (Supplementary Table **S7**)  Supplementary Information 3

Paper: PMC7387349
